Paper: PMC10665197
Source: Rummagene, which extracts columns of genes from supplementary tables. Genes are given as human symbols even where the study used another organism, and not in the table's order.

Column: 41586_2023_6720_MOESM4_ESM.xlsx-5_rhAmpseq_primers-Gene
Caption: of origin for around 70% of cells passing quality control thresholds (Extended Data Fig. **1**)  Supplementary Tables 1–8
Genes (16): TFAP2A, PHOX2A, SMO, TBX1, ZC4H2, MSGN1, NOTO, FOXI1, HGFAC, WNT3A, FOXD3, WNT8A, HAND2, CDX4, PAX8, MET
